Paper: PMC3949749
Gene lists read by software from the paper's tables and supplementary files (Rummagene). Names were converted to human gene symbols, whatever the organism studied; row order is not kept.

Column: pone.0091081.pdf-1-Gene_symbol
Genes (43): ACOD1, ADM, ARHGAP25, BTC, BTG2, CASP10, CCL20, CCL4, CSRNP1, CXCL2, CXCL8, DKK3, FCN1, HBEGF, IER3, IL1A, IL1B, IRF1, ITGB5, JAG1, MAP3K8, MFSD2A, MRPL18, MT-CO3, NFKBIA, OSM, PDLIM1, PIK3IP1, PLCXD1, PRDX6, RANBP1, RNASE4, RND3, RPL32, RTN4, S100A9, SLC25A6, SLC2A6, STAB1, TNF, TNFAIP3, TOB1, VDAC2

Column: pone.0091081.pdf-2-Gene_symbol
Genes (7): BLOC1S6, IGSF8, MMRN2, MYL1, PEG10, PTGES, TMEM237

Column: pone.0091081.pdf-4-Unnamed_4
Genes (28): ADM, BTC, BTG2, CASP10, CCL4, CXCL2, CXCL8, HBEGF, ID1, IER3, IL1B, INSR, IRF1, ITGB5, JAG1, MAP3K8, NFKBIA, OSM, PIK3IP1, RANBP1, RND3, RTN4, S100A9, SLC25A6, TIMP1, TNF, TNFAIP3, VDAC2
